Paper: PMC6098136
Gene lists read by software from the paper's tables and supplementary files (Rummagene). Names were converted to human gene symbols, whatever the organism studied; row order is not kept.

Column: 41598_2018_30791_MOESM2_ESM.xlsx-Annotation-MMC_Master_List
Caption: MCC differentiation. To address this issue, we carried out RNAseq analysis on MEFs (Fig. **S1**)  Table S1
Genes (495): AASS, ABCA8, ACYP1, ADAM22, ADCY6, ADGB, ADPRH, ADRA2A, ADRB1, AGBL2, AGBL3, AGBL5, AGTPBP1, AK1, AK5, AK7, AKAP14, ALG6, ALKBH7, ALMS1, ANAPC10, ANK2, ANK3, ANKAR, ANKEF1, ANKIB1, ANKMY1, ANKRD26, ANKRD42, ANKRD45, ANKRD53, ANKRD60, ANKRD66, ANKRD9, ARHGAP27, ARL11, ARL2, ARL2BP, ARL3, ARMC2, ARMC3, ARMC9, ATP2C2, B3GNT5, B4GALT3, B9D2, BBOF1, BBS1, BBS12, BBS2, BBS4, BBS7, BBS9, BDH1, BEND5, BICDL2, BMAL1, BORA, BSPRY, BTBD17, BTG3, C2CD3, CAPS2, CAPSL, CATIP, CAV1, CBY1, CC2D2A, CCDC112, CCDC13, CCDC138, CCDC14, CCDC146, CCDC148, CCDC15, CCDC150, CCDC157, CCDC158, CCDC160, CCDC166, CCDC17, CCDC170, CCDC171, CCDC177, CCDC18, CCDC180, CCDC181, CCDC191, CCDC24, CCDC27, CCDC30, CCDC34, CCDC39, CCDC40, CCDC57, CCDC60, CCDC61, CCDC77, CCDC89, CCDC92, CCNO, CCP110, CDC20B, CDC25A, CDK20, CDKL4, CDKN1A, CELF5, CEP104, CEP112, CEP120, CEP126, CEP128, CEP131, CEP135, CEP152, CEP162, CEP19, CEP20, CEP290, CEP295, CEP350, CEP41, CEP44, CEP57L1, CEP70, CEP76, CEP78, CEP83, CEP85, CEP89, CEP97, CERKL, CFAP100, CFAP119, CFAP126, CFAP161, CFAP184, CFAP206, CFAP210, CFAP221, CFAP36, CFAP44, CFAP45, CFAP46, CFAP52, CFAP53, CFAP57, CFAP61, CFAP69, CFAP70, CFAP74, CFAP91, CHFR, CHL1, CIMAP3, CKB, CLMP, CLXN, CNTLN, CNTRL, CNTROB, COMMD1, COPS5, CPAP, CRISP2, CROCC2, CSPP1, CYB5D1, CYLD, DAW1, DCDC2, DEPDC1B, DEUP1, DGKD, DLEC1, DNAAF1, DNAAF11, DNAAF19, DNAAF2, DNAAF3, DNAAF4, DNAAF5, DNAH1, DNAH10, DNAH2, DNAH6, DNAH7, DNAH9, DNAI1, DNAI2, DNAI3, DNAI4, DNAI7, DNAJB13, DNAL1, DNALI1, DRC1, DRC10, DRC11, DRC2, DRC4, DRC5, DRC7, DYDC2, DYNC2I1, DYNC2I2, DYNC2LI1, DYNLRB2, DYNLT2B, DZANK1, DZIP1L, EFCAB12, EFCAB5, EFCAB7, EFHB, EFHC1, EFHC2, EIF2AK2, EIF4ENIF1, ELOVL2, ELOVL6, EML6, ENKD1, ENKUR, ENO4, EPHX1, FAM161A, FAM161B, FAM174A, FAM184A, FAM227A, FANK1, FBF1, FBN1, FBXL2, FBXO16, FBXO36, FBXO43, FBXW10, FBXW9, FGD3, FHDC1, FLACC1, FLNC, FOXJ1, FOXN4, FOXQ1, FSIP1, GIT2, GJB2, GZF1, HES1, HOMER2, HSP90AA1, HYDIN, HYLS1, IFT122, IFT140, IFT172, IFT22, IFT25, IFT38, IFT46, IFT52, IFT54, IFT56, IFT57, IFT74, IFT80, IFT81, IFT88, INTU, IQCC, IQCE, IQCK, IQUB, IRAK1BP1, KATNAL2, KATNB1, KATNIP, KIAA0513, KIAA0586, KIAA0753, KIF17, KIF19, KIF24, KIF27, KIF2A, KIF3A, KIF3B, KIF6, KIF9, KIT, KLF2, KLHDC8A, LCA5, LGALSL, LPCAT4, LPIN2, LRGUK, LRP2BP, LRRC27, LRRC34, LRRC45, LRRC49, LRRC56, LRRC73, LRRC74B, LRRC9, LRRIQ1, LZTFL1, MAK, MAP2, MAP3K19, MAP9, MAPK15, MAPKBP1, MAPRE3, MATCAP2, MCIDAS, MDH1B, MEIG1, MINDY4, MKS1, MNS1, MOK, MORN1, MORN2, MORN3, MORN5, MSRB2, MTAP, MTMR11, MYB, MYCBP, MYCBPAP, NEK1, NEK11, NEK2, NEK4, NEK5, NELL2, NFE2L3, NIN, NIPAL1, NIT2, NME5, NME7, NPHP1, NSUN7, NUDT9, ODAD3, ODF2L, OSCP1, PAK1, PAK1IP1, PANK2, PAQR8, PARP12, PCM1, PCNT, PFKP, PIBF1, PIH1D2, PLK4, POC1A, POC5, POFUT2, PPIL6, PPP1R42, PPP2R3C, PPP4R4, PRXL2C, RAB11FIP4, RAB28, RAB36, RABEPK, RFX2, RFX3, RGS12, RGS9BP, RHPN1, RIBC2, RNF25, RNF32, ROPN1L, RP2, RPGRIP1L, RSPH1, RSPH4A, RSPH9, RTTN, RUVBL2, RXFP1, SAMD15, SAXO2, SAXO4, SAXO6, SCLT1, SLC24A3, SLC25A22, SLC2A10, SLC7A7, SOCS5, SP7, SPA17, SPAG1, SPAG17, SPAG6, SPAG8, SPATA17, SPATA18, SPATA6, SPEF1, SPEF2, SPHK1, SPICE1, SSBP2, SSNA1, SSX2IP, STIL, STK33, STK36, STMND1, STPG1, STYK1, SUN2, SURF4, SYT10, TBC1D19, TBC1D31, TBC1D32, TBCEL, TCHP, TCP11L2, TCTN1, TCTN2, TCTN3, TECR, TEKT1, TEX26, TEX9, TM4SF1, TMBIM1, TMEM107, TMEM11, TMEM138, TMEM17, TMEM216, TMEM218, TMEM53, TMEM67, TOLLIP, TPGS2, TRAPPC1, TRIM13, TRIM32, TRMT9B, TSC22D1, TSGA10, TTBK2, TTC12, TTC16, TTC21A, TTC34, TTC39A, TTC8, TTLL1, TTLL4, TTLL5, TTLL9, TUBA1A, TUBA1B, TUBB2B, TUBB4B, TUBGCP4, TXN, UAP1L1, UBE2C, UBE2U, UBXN10, UBXN11, ULK4, UNC119B, USP3, VWA3A, WARS1, WDPCP, WDR19, WDR31, WDR35, WDR38, WDR5, WDR54

Column: 41598_2018_30791_MOESM2_ESM.xlsx-Annotation-Cell_Cycle
Caption: MCC differentiation. To address this issue, we carried out RNAseq analysis on MEFs (Fig. **S1**)  Table S1
Genes (113): ABL1, ANAPC1, ANAPC10, ANAPC11, ANAPC13, ANAPC2, ANAPC4, ANAPC5, ANAPC7, ATR, BUB1, BUB1B, BUB3, CCNA1, CCNA2, CCNB1, CCNB2, CCNB3, CCND1, CCND2, CCNE1, CCNE2, CCNH, CDC14A, CDC14B, CDC16, CDC20, CDC23, CDC25A, CDC25B, CDC25C, CDC27, CDC45, CDC6, CDC7, CDK1, CDK2, CDK4, CDK6, CDK7, CDKN1A, CDKN1B, CDKN2B, CDKN2C, CDKN2D, CHEK1, CHEK2, CREBBP, CUL1, DBF4, E2F1, E2F3, E2F4, E2F5, EP300, ESPL1, GADD45A, GADD45B, GADD45G, GSK3B, HDAC1, HDAC2, MAD1L1, MAD2L1, MAD2L2, MCM2, MCM3, MCM4, MCM5, MCM6, MCM7, MDM2, MYC, ORC1, ORC2, ORC3, ORC4, ORC5, ORC6, PCNA, PKMYT1, PLK1, PRKDC, PTTG1, RAD21, RB1, RBL1, RBL2, RBX1, SKP1, SKP2, SMAD2, SMAD3, SMAD4, SMC1A, SMC1B, SMC3, STAG1, STAG2, TFDP1, TFDP2, TGFB1, TGFB2, TP53, TTK, WEE1, WEE2, YWHAB, YWHAE, YWHAG, YWHAQ, YWHAZ, ZBTB17

Column: 41598_2018_30791_MOESM2_ESM.xlsx-Annotation-Centriole
Caption: MCC differentiation. To address this issue, we carried out RNAseq analysis on MEFs (Fig. **S1**)  Table S1
Genes (55): ALMS1, CCDC15, CCDC61, CCDC77, CCP110, CEP120, CEP128, CEP135, CEP152, CEP164, CEP170, CEP192, CEP290, CEP295, CEP350, CEP41, CEP43, CEP55, CEP57, CEP57L1, CEP63, CEP68, CEP70, CEP76, CEP89, CEP97, CETN3, CNTRL, CNTROB, CPAP, CROCC2, DEUP1, FAM161A, FAM161B, HYLS1, KIAA0586, LRRC45, LRRCC1, MKS1, NEK2, NIN, OFD1, PCM1, PCNT, PLK4, POC1A, POC5, RTTN, SASS6, SFI1, SPICE1, SSNA1, STIL, TBC1D31, TUBD1

Column: 41598_2018_30791_MOESM2_ESM.xlsx-Annotation-PCD_Genes_Taken_from_J_Med_Genet_doi_10_1136_jmedgenet-2014-102755
Caption: MCC differentiation. To address this issue, we carried out RNAseq analysis on MEFs (Fig. **S1**)  Table S1
Genes (30): CCDC39, CCDC40, CCNO, CFAP298, DNAAF1, DNAAF11, DNAAF19, DNAAF2, DNAAF3, DNAAF4, DNAAF5, DNAH11, DNAH5, DNAI1, DNAI2, DNAL1, DRC1, DRC2, HYDIN, NME8, ODAD1, ODAD2, ODAD3, OFD1, RPGR, RSPH1, RSPH4A, RSPH9, SPAG1, ZMYND10

Column: 41598_2018_30791_MOESM2_ESM.xlsx-Annotation-E2f4_RB_targets
Caption: MCC differentiation. To address this issue, we carried out RNAseq analysis on MEFs (Fig. **S1**)  Table S1
Genes (496): ABCE1, ACP1, ACTL6A, AFMID, AHCTF1, AK2, ALG10, AMD1, ANLN, ANO6, ANP32E, ARL6IP6, ARRB2, ASF1B, ASXL1, ATAD2, ATAD3A, ATAD3B, ATAD5, ATF2, ATF7IP, AURKA, AZIN1, BARD1, BAZ1B, BCS1L, BEND3, BLM, BORA, BRCA1, BRCA2, BRIP1, BRIX1, BTG1, BUB1B, BUB3, C1orf174, CAD, CAPRIN1, CARHSP1, CASP2, CASP8AP2, CBX1, CBX3, CBX5, CCDC18, CCDC34, CCHCR1, CCNE2, CCT5, CDC25A, CDC45, CDC6, CDCA7, CDCA7L, CDK1, CDK2, CDK5RAP2, CDKAL1, CDKN2C, CDKN2D, CDT1, CENPH, CENPK, CENPM, CENPN, CENPQ, CENPU, CEP152, CEP192, CEP295, CEP55, CEP57, CEP78, CHAF1A, CHAF1B, CHCHD3, CHEK1, CHRAC1, CISD2, CLIC4, CLSPN, CLUH, CMC2, CNOT1, CNOT9, CNP, CNTLN, COLGALT1, CREBZF, CTCF, CTDSPL2, DBF4, DCK, DCLRE1A, DCLRE1B, DCLRE1C, DCPS, DDX11, DDX20, DDX21, DDX46, DDX55, DEK, DGCR8, DHX15, DIAPH1, DLG1, DNA2, DNAJC9, DNMT1, DONSON, DPYSL2, DSN1, DTL, DUT, E2F1, E2F2, E2F7, E2F8, EBAG9, ELP5, EMP2, ERLIN1, ESCO2, EXO1, EXOSC2, EXOSC8, EXOSC9, EZH2, FAF1, FAM111A, FAM161A, FAM76B, FANCC, FANCD2, FANCE, FANCG, FANCI, FANCL, FBXO4, FBXO5, FEN1, FKBPL, FOSL2, FOXRED1, FUS, GABPB2, GART, GATAD2A, GGCT, GINS1, GINS2, GINS3, GK, GLI3, GMNN, GMPS, GNB4, GPD2, GPR137C, GPR180, GPRC5B, GRPEL2, GTPBP2, GTPBP3, H1-10, H2AC11, H2AC12, H2AC15, H2AZ1, H2AZ2, H2BC17, H2BC9, H3C7, H4C1, H4C3, H4C4, H4C9, HACD2, HAT1, HAUS1, HAUS2, HAUS4, HAUS5, HAUS8, HEATR1, HELLS, HLTF, HMBS, HMGB1, HMGB2, HMGN2, HMGXB4, HNRNPA0, HNRNPA1, HNRNPA2B1, HNRNPA3, HNRNPAB, HNRNPD, HNRNPDL, HNRNPR, HNRNPU, HSP90AA1, HSPA8, HSPD1, HSPE1, IFT80, IGF1R, IGF2BP1, ILF3, INO80, INSR, INTS7, IPO9, IQCC, ITGB3BP, IVNS1ABP, JADE2, JUND, KANK2, KAT7, KCMF1, KIF15, KIF18A, KIF24, KIF2A, KLF11, KLF5, KMT2A, KNOP1, KNTC1, KPNB1, LARP7, LCORL, LIN52, LIN54, LIN9, LMNB1, LOXL3, LRIG3, LRR1, LRRC8C, LRRCC1, LSM3, LSM4, LSM6, MAD2L1, MAGOHB, MAP3K5, MAT2A, MAZ, MBOAT1, MCM10, MCM2, MCM3, MCM4, MCM5, MCM6, MCM7, MCM8, MCMBP, MDC1, MEIS2, METTL2B, MIS12, MMS22L, MND1, MRE11, MRPL17, MSH2, MSH3, MSH6, MTBP, MTF2, MTHFD1, MUTYH, MYB, MYBL2, MYC, MYO19, MZT1, NASP, NAV2, NCAPD3, NCAPG, NCAPG2, NCAPH2, NCOA5, NEDD4, NEMP1, NF2, NFATC2IP, NFIC, NOC3L, NOLC1, NOP58, NPAT, NSD2, NSD3, NTAQ1, NUCKS1, NUDT21, NUF2, NUP107, NUP155, NUP188, NUP205, NUP50, NUP58, NUP62, NUP85, NUP98, NUSAP1, OARD1, OBI1, OIP5, ORC1, ORC3, OSBPL10, PAICS, PAQR4, PARP1, PASK, PATL1, PBX3, PCF11, PCLAF, PCNA, PDS5A, PDS5B, PHF13, PHF19, PHLPP1, PIGW, PIM1, PKP4, PLK4, PLSCR1, PMAIP1, PNN, POGLUT3, POLA1, POLA2, POLD1, POLD2, POLD3, POLE, POLE2, POT1, POU2F1, PPAT, PPP1CB, PPRC1, PRELID3A, PRIM1, PRIM2, PRKDC, PRR11, PSMC3IP, PTGES3, QSER1, QTMAN, R3HDM1, RAB8A, RAD1, RAD51, RAD51AP1, RAD54L, RANBP1, RBBP4, RBBP7, RBL1, RFC1, RFC2, RFC3, RFC4, RFC5, RFWD3, RHEB, RIBC2, RIF1, RMI1, RMI2, RMND1, RNASEH2A, RNF4, RNPS1, ROCK2, RPA2, RPS6KA5, RRM1, RRM2, RSBN1, RTTN, S100PBP, SAP130, SENP1, SF1, SF3B3, SFR1, SIN3A, SIVA1, SKA2, SKP2, SLBP, SLC1A5, SLC20A1, SLC25A36, SLC25A40, SLC3A2, SLF1, SLF2, SMAD1, SMAD2, SMARCA5, SMC1A, SMC3, SMC4, SMC5, SMPD4, SNRPA, SNRPB, SNRPD1, SP1, SP4, SPAG9, SPATA33, SPRED1, SRSF1, SRSF10, SRSF2, SRSF7, SSBP2, SSH2, SSRP1, STAG1, STIL, STMN1, SUPT16H, SUZ12, TAF5, TCAF1, TCF19, TCP1, TFAP4, TFDP1, TICRR, TIMELESS, TIPIN, TK1, TLE1, TMEM138, TMEM18, TMEM243, TMPO, TMX1, TNPO3, TOE1, TOPBP1, TOR1AIP1, TPR, TRA2B, TREX1, TRIM37, TSR1, TTI1, TTLL7, TUBG1, TYRO3, UBE2D3, UBE2R2, UBR7, UBTF, UCHL5, UCK2, UHRF1, UNG, USP1, USP37, USP39, WDHD1, WDR62, WDR76, WEE1, WRN, XRCC1, XRCC2, YARS1, YEATS4, ZBTB14, ZGRF1, ZMYND19, ZNF367, ZNFX1, ZRANB3
